Source: Rummagene, which extracts columns of genes from supplementary tables. Genes are given as human symbols even where the study used another organism, and not in the table's order.

Genes (19): AFF2, AR, ATN1, ATXN1, ATXN10, ATXN3, ATXN7, CACNA1A, CNBP, CSTB, DMPK, FXN, HTT, JPH3, NOP56, PABPN1, PPP2R2B, TBP, TWNK
Column: 40478_2017_Article_468.nxml--Disorder
Caption: In **1**  Microsatellite repeat expansion disordersxtrRNA fociFMR1ARDMPKHTTATXN1AFF2ATN1ATXN3ATXN2FXNCACNA1ACSTBATXN7PABPN1ATXN8PPP2R2BATXN10TBPCNBPJPH3TK2/BEANNop56C9ORF72ZFN713AFF3

Paper: PMC5574247
